Paper: PMC4466545
Source: Rummagene, which extracts columns of genes from supplementary tables. Genes are given as human symbols even where the study used another organism, and not in the table's order.

Column: pone.0127330.s006.xls-Table_1-Unnamed_1
Caption: into four main “cores”: trophoblast, endoderm, mesoderm, and epithelium (Fig 6A; Tables 1–4 in **S2 File**)  Gene IDs corresponding to DEG cores.For each list, all Expressed Sequenced Tags (ESTs) have been listed (Genbank accession number, GB), as not all have a gene ID (HUGO term). Core Trophoblast (Table 1). Core Endoderm (Table 2). Core Mesoderm (Table 3). Core Epithelium (Table 4).(XLS)  Click here for additional data file
Genes (52): ADAM17, AKR1B1, AMT, ANK3, ARHGDIB, ARHGEF2, ASAP1, AVEN, C1QA, CCDC61, CD163, CIDEA, COG1, DAG1, DLG5, DOCK6, EAF1, ELL, FABP5, FARP1, FBXO32, FNDC3A, FURIN, GATA2, GATA3, GGCT, HEBP1, IGFBP7, IP6K2, LRP2, MRPS18A, MSRA, NARS1, NELFB, NONO, PDZK1, PEG3, PTPN6, RAB15, RALGDS, RIC8A, SH3GL1, SLC15A1, SLCO2A1, STMP1, TBC1D2B, TCAF1, THG1L, TMEM79, TP53I11, U2AF2, ZNF414

Column: pone.0127330.s006.xls-Table_2-Unnamed_1
Genes (25): AFAP1, ANPEP, CCDC28A, COMMD3, COPS3, DCUN1D5, DDX1, DUSP1, EGLN1, FNDC3A, JTB, KLHL21, KRT18, MLEC, MSL1, PDIA4, PLOD3, PPIA, PSMB3, SFSWAP, SLC31A2, SLC43A1, SPATA20, TPM3, ZNF446

Column: pone.0127330.s006.xls-Table_3-Unnamed_1
Genes (47): ALKBH5, ARID4A, CD79A, CHRAC1, COL4A1, COL6A3, CRNKL1, CTF1, DDR1, EID1, FABP3, FNDC3A, ID1, IGFBP4, IL18BP, IP6K1, JADE1, KANSL1, KDELR3, LHFPL2, MED24, MEST, MICAL1, MIDN, MXRA8, NCAM1, NRBP1, ODF2L, PEG3, PLEKHO2, PNN, PRF1, RCOR1, RNF113A, RPS13, SAMHD1, SH3RF1, SLC46A1, TCP1, TGFB3, TLR3, TYRO3, UCHL1, VCP, VIM, WDR26, WHAMM

Column: pone.0127330.s006.xls-Table_4-Unnamed_1
Genes (36): ASCC1, BTBD7, BTN3A2, CALML5, CCDC152, CDC50B, CENPA, CRKL, CRTC3, CYB561D1, CYB5B, CYP4A11, DNAJA4, ESPN, FLVCR2, FNDC3A, GALNT12, GJB5, ITGB2, JPT1, MIB2, MYO9B, MYOZ1, PROS1, RAB11A, RABAC1, RTL5, SLC16A13, SOAT1, TEX2, TRAF7, TSPAN33, UBE2G2, UQCRH, ZC3H11A, ZNF263
